Paper: PMC12345252
Source: Rummagene, which extracts columns of genes from supplementary tables. Genes are given as human symbols even where the study used another organism, and not in the table's order.

Column: mmc1.docx-0-Antigen
Genes (13): TRIM21, VEGFA, RO60, NRG1, IFNA16, APC, IFNA5, IFNA1, SOST, RGS5, APOBEC3G, MYO1D, POLE4

Column: mmc1.docx-1-Antigen
Genes (8): DNAJC2, MYLK, BIRC6, RBBP5, SYCE1, PNMA6A, LIG3, THOP1

Column: mmc1.docx-2-Antigen
Genes (22): HMMR, PRKCA, GNAI2, GRB2, BCL2L1, RPS6KA1, DFFA, TOLLIP, TNFAIP3, MSH2, RGL2, BIRC6, MMP7, CDH1, IGF2BP3, LIG3, PTPRR, SUFU, NRG1, TGFBR2, ANGPT2, ADRA1A

Column: mmc1.docx-3-Antigen
Genes (17): NRG1, RGS5, SUFU, ATP1B3, PLD3, MCAM, PTPRR, STMN1, SNRPA, KRAS, TP53, TOLLIP, ST3GAL4, LIG3, PTPRA, RPLP2, ADRA1A
